Paper: PMC12857126
Source: Rummagene, which extracts columns of genes from supplementary tables. Genes are given as human symbols even where the study used another organism, and not in the table's order.

Column: 40364_2026_Article_899.nxml-Table_4-CAR_target
Genes (8): TACSTD2, FAP, CD274, ERBB2, CD19, GPC3, TYRP1, PROM1
